Paper: PMC6054719
Gene lists read by software from the paper's tables and supplementary files (Rummagene). Names were converted to human gene symbols, whatever the organism studied; row order is not kept.

Column: 13073_2018_562_MOESM1_ESM.xlsx-Table_S7-Unnamed_3
Caption: each model were further transplanted into 2–4 mice after a tumor volume of approx. **1**  Table S1. Clinical characteristics of the study cohort. Table S2. Response rates of PDXs to carboplatin treatment. Table S7. Carboplatin therapy resistance-associated genes for which promoter DNA methylation is correlated to tumor volume. Table S8. Tumor suppressor genes with significant carboplatin rDMRs and differential expression. (DOC 4660 kb)
Genes (993): SHPK, LAMTOR5, MAP1LC3C, RCSD1, NT5DC3, NIF3L1, OR2AG1, GABRR1, AOC2, CSNK1A1L, PEX5, CTSK, GM2A, VPREB3, SYNPR, OSM, MYH2, C5orf24, SPTSSB, RNF114, ZNF623, GPHB5, SH2D3A, SLC37A1, KBTBD13, POLB, PKP3, LPAR6, BNIPL, ZNF366, NACA2, HIC1, SPART, MBTPS1, C16orf82, KCNK6, RBBP4, ALAS1, CARD8, OR1I1, SNRNP70, PCDHB15, MXRA7, CAB39L, SLCO1C1, LIM2, HFE, CAMKMT, GAS2L1, AIF1, CIBAR1, CDKN2B, OR11G2, DNAH2, ASPHD2, ACSL5, KCNA4, SOX5, MCRIP2, CXCR5, ZNF671, ZSCAN26, PPP6R2, RAC3, ATP6V0E2, ACAA2, ABCF3, RDH5, LGALS14, KRTAP2-2, INAVA, CYSTM1, TNFSF8, APTX, BANP, USH2A, GPR146, KMT2D, SMN1, SDK1, USP10, OVCH1, DCLRE1A, LHFPL7, LPIN1, PIDD1, NWD2, ANKRD39, LMO7, EVI2A, ANKRD13C, STRIP1, RNH1, HIRIP3, FOXJ2, MYCBP, DUXA, INPP5F, ZNF614, UBIAD1, ADM5, RGS4, MRPL54, SLC25A34, BAALC, MICAL2, DENND2B, LTN1, CTSW, IGFALS, EREG, RNF216, LRWD1, RRM2, ZNF511, CFAP141, GLDC, CIC, ITGAM, GALR2, MUC17, BIRC5, NME4, COX7A1, EVL, GPBP1, MOB3C, UNKL, ENTREP1, GPS2, MGAT4B, CSHL1, NME5, HRH1, LAMB1, HOXB1, DNMT3A, SYNGR3, KITLG, TATDN3, POLR3K, GGACT, NAAA, GCNT2, TRMU, GUCA1B, DNAL1, UNC5B, ZBTB10, PPP1R15A, OTUD4, KIR3DL1, TSC2, MEX3B, LIN28A, ZNF749, SERINC5, LIMS1, CLIP3, HCAR2, SNRNP25, BMERB1, OCEL1, CDK5R1, GFOD2, ASAP1, PCDHB9, STRN4, GNG11, RSPH6A, CLEC4C, HOXD9, TIPE3, SLCO3A1, SYBU, TRIOBP, GRIK3, ACTMAP, RPH3AL, ECHDC3, CHEK2, ZNF534, EVA1A, IRAG1, ADIRF, ZNF808, EPS15L1, H2AC16, TPD52, TRIB3, THOC3, FBXO45, TRIB1, DNAJC15, MCCC2, LRP12, NAIF1, SLC25A15, VAV2, NPW, STX12, SPATA25, CPT1C, PHC2, MORC3, ZFP14, EEIG1, CLDN23, STX11, SERPINA12, ADCY2, CYB561A3, KANK4, ALDH3A1, FAM3D, NADSYN1, TUBGCP2, SOD3, BACH1, GTF2I, HECTD1, STK10, SMAD7, ZNF682, XPNPEP3, RBM8A, MT1G, ABTB1, PHLDB2, CYP3A7, ZBTB40, ZMYM1, UQCC2, TRRAP, UGT1A10, TMEM205, PRR16, ZBTB16, NT5C2, RAB24, TNRC6B, CALCRL, NCALD, PAPSS1, VSX1, ROBO2, CKS2, WDR72, MAGI3, RNF13, NCF2, NKTR, NTF3, TLL1, GARIN4, SLC39A14, PCDHA6, ATF7IP2, HIGD2B, SPTSSA, EPCAM, PEDS1, C1orf162, LAIR2, ST3GAL4, CTTN, TRAPPC9, SCGB2A1, TMTC4, NLRP9, MSRB1, CCL15, TMEM92, KLHL41, PEX13, NKX3-2, RMND5B, VWA3A, NHSL3, ZC3H6, MAB21L1, USP6, METTL23, ST13, LOXL3, TMEM40, JMJD6, CRYGB, GUCY1A1, TJP2, DCTPP1, FAM167A, SLC22A17, UBXN1, SH3GL1, CCDC50, EPHB4, FAM186B, SIDT2, MT1H, KRT25, RPL13A, SLC15A1, PLEKHB1, RMDN3, RAB20, TMPRSS3, FERMT3, TOP3B, INHBE, HAT1, PI15, INO80E, SLC1A5, PACSIN2, TPM1, ZCCHC10, TP53I13, SOHLH2, TMEM94, PLPPR2, ZMYND15, SMPD1, ZDHHC20, PLK1, IFT38, TLK1, LMNA, POM121, SAMD3, OR10A2, IL27RA, CCL5, C2, SLC15A4, PAX6, ZNF493, NPEPL1, WDR53, RTN2, LRRC7, ATP6V0A4, PHLDB3, RCVRN, MINK1, ZBTB12, PREPL, LYSET, TMEM91, KIAA0930, GSPT1, ABHD15, GAS2, TAC1, PATE3, POU3F2, CD276, SERF2, HTR3C, NRN1, DPEP2, UBE2V1, PDE1C, MTHFD2, CNTF, SDC4, TRAF6, ZSCAN20, KDM2A, EIF4EBP3, ANKRD40, ATP2B4, TAGAP, SMIM35, LSM5, CRIP1, RITA1, ZNF615, UTP6, PDP1, HSCB, NAPG, FIGLA, ATXN7L3, NLRP13, ANKRD6, NRIP2, SLC4A11, CABP1, PAH, BLOC1S2, DIO1, HTR1D, ABHD2, LGALS9B, DGKH, NASP, CXCL16, B4GALNT3, CAMSAP1, ZNF782, PDE4D, PLCH2, UBASH3A, ZNF431, COMMD7, RXRA, HJV, ACP4, ZNF487, HEATR6, PSMF1, ADAMTS10, BBS4, E4F1, UBA7, PLEC, SIX4, PIEZO1, CARMIL3, NOD2, BDNF, CD59, MROH2A, TBX4, ATG10, GRID2IP, NSMAF, ZNF646, NXPE3, CYTH4, PPM1A, TTLL4, KRTAP10-11, AQP4, ELL3, LRRTM4, SLC2A3, ZNF598, HLA-DRB5, HK3, MEST, DYRK4, MSX2, PPCDC, TOP3A, ACACA, CDC42BPA, GTF3C4, SCAF8, ZNF160, ABRACL, ZNF429, POM121L2, PARVB, TMIGD3, C1QTNF7, H1-1, HSPA4L, TSSK6, PEDS1-UBE2V1, EPB41L1, ZBED4, DRG1, CCDC88B, KEAP1, CSK, PLA2G4D, PXN, CLN5, NID2, PM20D2, ZC3H7A, CD82, LIMS2, CBX7, FAM3C, ZNF773, DPYS, CMKLR2, ZNF205, TP53TG5, FOXRED2, SULT2B1, DOK1, RNF26, EPSTI1, CNR2, FAM89A, ALDH2, FNDC3A, NBEA, ZNF132, LRATD2, MAP3K5, WNT9A, TTC5, TBX10, UQCC4, GUK1, ATAD1, ARHGAP19, CALHM3, TYROBP, POU2F3, JAML, PLA2G4B, PRELID1, PSKH2, AGTRAP, SCAMP3, FAM234A, TRPV2, TGM7, TNFRSF21, A1BG, SPDYE3, AGMO, PROKR2, ASPRV1, DOCK10, KCNJ8, DOC2A, IAPP, KCTD17, FAM124A, SLC40A1, DVL3, CEP72, SUMO3, CATSPER4, PIN1, CNTN1, CTDSPL2, GAL3ST2, C14orf39, LIMK1, LSM2, TBC1D2, BOLL, ARHGEF18, CYB5A, CHPT1, AADAC, LEP, CLDN15, ARL8B, REST, IL6ST, CIROZ, CEP20, CBR1, RNF225, GPR19, CIZ1, FREY1, NSL1, MYL7, ARMH1, GRAP2, CFTR, LYSMD1, OTUD7B, HASPIN, ABCA2, FBXO3, ZNF841, CYP4A22, FER1L6, COG7, CRLS1, TCEA3, LATS1, NPPC, ZNF600, RPS19BP1, UGT2B17, GTF2F1, LRFN4, ZNF578, C6orf47, IL3, SNRNP200, GRB7, TRIP13, SEPTIN9, SPATA31F3, TMEM238, WWTR1, UBAP2L, KCNQ5, ESRRG, HCN1, SLC19A1, NPY, MIMS2, TSPAN17, WDR81, PPM1J, ECM1, KRTAP16-1, SLC38A12, LMCD1, IPO7, LILRB4, HAPSTR1, BTRC, POMGNT1, GSTM1, BLK, PLPBP, TTC28, HEMK2, GNL3, CHI3L2, ERGIC3, GALNT9, AARSD1, ZNF787, NLRP5, INF2, ERCC2, CNBP, CYP3A7-CYP3A51P, MPDU1, PDE4C, CLCC1, MCM9, ECH1, LRIF1, RAI14, TPSAB1, PLCB4, TXNL4A, MAN2B2, ARID1B, SPATA7, TSLP, TMEM200A, NGB, LIMCH1, LONP2, MAP2K1, ARL4C, MSMO1, MPZL1, PFKFB3, SEC22C, CSF3R, INTS15, NTSR2, RNPEP, RASD1, KRTAP12-3, ATAD3C, WIPI2, ZNF133, ABHD12B, HOXD10, ATP13A3, TRIM2, MEPE, PLD1, RDH13, SND1, ZNF784, TRIM61, VPS25, ZFP62, GPT2, RFFL, VPS39, PSTPIP2, STX1A, LY9, NRM, METRN, FEZF1, MYLK4, EFHB, ANXA13, HAMP, ZNF875, WBP2NL, KRT31, TNPO1, CLDN4, LTAP1, MTRES1, ZMIZ2, THAP4, TP53I3, FAM174C, HAX1, MXD3, ZNF17, TLE5, CITED4, KCNAB2, ARHGAP9, LYPD1, H2BC3, RHOF, KRT7, CLEC4E, CCDC181, PHACTR3, NCSTN, RC3H1, ZNF727, PDLIM2, CYFIP1, PPM1N, COPA, GATM, NTHL1, EPB41L5, CARHSP1, PLCH1, LRIG2, ABR, STARD10, RPS20, DMKN, ADAM23, NEIL3, SLC25A33, KCNJ11, CEP57L1, DTD1, SLC25A10, STRBP, RAX2, ZNF268, LIN7B, ZNF850, ZNF174, SOX15, CLCN7, ZG16, C1QTNF9, COQ9, TMC5, PTGER2, CDADC1, CEP192, ZNF117, RTKN, UBD, AURKC, CELF5, PAPOLG, OVOL3, ZNF324, ZNF331, ANKRD22, PNMA8A, DDX31, ALKBH4, LRRC61, MOAP1, DENND2D, PRSS53, CRYL1, BBS1, ZNF529, MED10, ADAM22, RSPH1, HOGA1, ZKSCAN7, ZNF764, ADAP1, TMEM41A, STK24, SMG7, CES5A, PAK1, KANK1, UBE2L3, BRD9, KHK, IQUB, POLD2, IGSF8, LOC728743, AXIN1, YIF1B, ARPC1B, SLC39A12, MDGA1, OR10H3, OTOA, KIFAP3, SSH1, CRAMP1, RNPS1, SLC35D3, MEIS2, DAAM1, SLC16A3, MEFV, SLC39A5, USP29, C4BPB, NAT9, TNFAIP8, ZNF728, ABCC11, ZNF43, C17orf75, PDCD2L, SCMH1, GHSR, PCDHA13, POLG, XIRP1, SYNE3, RGS11, C3AR1, OR10X1, ASPH, ANHX, ITGA9, PAQR7, EIF3M, GET1, CD247, CAPS, OR1L4, CSNK2A3, TMEM53, RNF125, KRTAP12-4, ZNF98, SEC31B, SMIM12, CLVS2, MAD1L1, EIF3C, CCDC28B, ACSM5, PBRM1, SLC7A8, RGL3, TMEM45A, DCK, ZNF527, C2orf92, MIA, ZNRF3, PNKD, KIR2DS4, TRIM36, PTPRA, BUD13, CTNS, RNF19A, TMEM74B, TMEM80, ZNF417, UTRN, GIPR, CA14, FOLR3, MYH7, CBFB, BSG, IPO11, ZNF610, TEDC1, POTEJ, ZFYVE16, ZNF611, SCNM1, OR7C2, AHCYL1, SP110, RAB32, COL11A1, PATZ1, ZNF77, ZNF385C, SACK1G, B3GNT8, MREG, LDHA, UBA2, UBA52, COA7, TSLIG1, OR2A7, WIZ, AKAP11, TMEM151B, C19orf84, AKR1B15, DDX54, CMC1, NAPSA, BAIAP2L1, NOL10, IFRD1, SNX20, OPA3, GPRC5C, SAMSN1, FRMD6, CCL20, ZNF549, STARD3, DDX43, IL11, CCL16, UBE3C, CBX8, SPDYA, TEKTIP1, ITIH5, CIAPIN1, ZNF747, TYSND1, KCNJ9, ZNF865, NUBP1, RTL6, MEIOSIN, TELO2, GTF2H4, DDX23, TMEM184B, TBL3, ZNF273, TMEM208, ITM2C, FPR2, DEAF1, ACSF3, SCML4, OR11A1, ZNF83, ZNF492, TESMIN, OSBP2, SNAPIN, LNPEP, RGL2, ADGRV1, ZNF134, ZGLP1, ADAMTS13, PSMB4, STXBP6, SMN2, LTO1, C1orf56, MZF1, AAMP, TAF1C, TRIM31, CDK5RAP1, FCAR, CDCA2, SIX5, HEXA, FLYWCH2, COL5A3, DPRX, FHL3, MAP2, CYP27C1, EFNB2, PER3, RTP1, YPEL1, SGIP1, RAB40C, RPL29, PPM1E, GABBR1, MYL6, SEMA6A, ZNF221, SQSTM1, ZSCAN32, UBXN6, SALL2, MT1M, NUP210L, ZNF180, OR5K4, KBTBD6, ST8SIA1

Column: 13073_2018_562_MOESM1_ESM.xlsx-Table_S8-Additional_file_1_Table_S8
Genes (39): IFRD1, ACAA2, SMG7, HK3, GPHB5, ADAM23, DENND2D, ST13, GRB7, CEP192, LYSET, IFT38, NXPE3, GPT2, LIMS2, LIM2, MEPE, MEIS2, KIAA0930, PER3, TMTC4, PAPOLG, NKX3-2, CBR1, TNFAIP8, TNRC6B, ABTB1, FOXRED2, HIC1, DNAL1, GLDC, LRP12, CTDSPL2, HSPA4L, PIEZO1, KCTD17, MIMS2, CRIP1, RHOF
